Source: Rummagene, which extracts columns of genes from supplementary tables. Genes are given as human symbols even where the study used another organism, and not in the table's order.

Genes (5): IL6 TNF IL1B IL10 IL17A
Column: BMRI2015-301292.nxml--Cytokine
Caption: phases of the processes of the development of neuropathic pain [27]. As shown in **Table 1**  Sciatic nerve cytokine levels ten days after CCI and after seven-day PC-1 treatmentTNFαIL-1βIL-6IL-17IL-10

Paper: PMC4313068
